Paper: PMC12032874
Gene lists read by software from the paper's tables and supplementary files (Rummagene). Names were converted to human gene symbols, whatever the organism studied; row order is not kept.

Column: mmc1.docx-0-8_month-old_Chow_vs_3_month-old_Chow
Genes (345): STAT5B, LIF, E2F3, FFAR3, DNMT3A, CKS2, TAFAZZIN, SMAD7, TIMP3, FDX2, INHA, TAF4, ARID1A, SUCNR1, FAS, CDH2, RFXANK, S100A9, ATN1, ROCK1, STAT3, CASR, TWIST1, PRKAR2B, SPOP, CKAP2L, CHUK, ERBB2, CHRM4, INSR, SATB2, TCF7L1, TMPRSS4, VGLL3, KLF2, ZNF503, CDKN2A, GSTO1, THRA, CLIC4, PBRM1, DSCAML1, FKBP10, IGF1, RNF20, LEP, NNMT, TP63, BAX, ATOH7, IL1B, BRD2, TP73, GDF11, SCD, IFNGR1, GNA15, RETNLB, BMP4, IL1A, PTEN, LMNA, TGFB1, CCR2, SMARCA5, IL6R, SCN1B, GDNF, ERBB4, IHH, PTPN11, PPARG, NFKBIA, CSF2, WNT3A, MAPK1, MAP3K1, TEAD3, UBE2K, HEY2, ADAM19, NHERF1, MGAT1, GCN1, VHL, PRDM1, FGF2, ADRA1D, HOXD12, NPR1, IBSP, TEAD2, ASCL1, SMARCA4, VCAN, LAMC1, BMP6, CMA1, GABPA, ID2, DUSP10, DGCR8, ADAMTS18, HHEX, ESR2, BMP2, GLB1, IL10RA, RB1, AHR, CNTF, BMP10, CCND1, SP3, HDAC2, EGF, BNIP3L, ARSA, EZH2, LPL, CTSG, RFX1, MRTFB, ZNF395, DSP, ERG, ITGA11, GPR15LG, GLS, PKD1, CDKN1A, CEBPB, PRKAA1, VSNL1, EGR1, FANCC, EHF, FOXA2, AR, SMAD3, ID3, IKBKG, BRAF, COL11A1, KLF5, IL13, HSF1, PIAS1, GRIN1, HGF, CIITA, OSM, MAP2K1, VDR, E2F7, REG3G, KLF11, GRIN3A, KDM1A, MSX2, NCOA3, TGFBR2, SNCA, KRAS, MYOD1, NKX2-1, CHEK1, INHBB, SRA1, ARID5B, ZNF521, NRG1, NREP, THRB, IL33, PRKG1, HAND2, TCF3, DIO2, DSCAM, AGT, SOX2, ADCYAP1, TRAF3IP2, KMT2D, MBNL1, KLF4, MAPK14, PSMB11, WWTR1, GDF2, PITX2, CTNNB1, FOS, TRHR, HNF1B, NFYB, IL4, TGFBR1, NKX2-5, BRD8, MAPK3, SORL1, PRKAA2, HYAL1, GNA13, TBX2, BRCA1, NEUROG1, MEIS2, PTK2, RFX2, E2F8, ATOH1, SUCO, CTF1, BDNF, DPP4, MECP2, GATA6, AEBP1, BIRC5, RARA, SOX1, BHLHE40, SP1, JAG1, TGFB2, NFKB2, GSTA4, CXCL5, PRKDC, PTF1A, SOX4, DKK1, NOTCH3, ZEB1, FRS2, CTSS, EGFR, FDXR, ELK1, S100A8, PGR, HDAC1, NUMB, RDH10, LCN2, ENTPD5, EGR4, ESR1, SRF, YWHAQ, AIF1, SPDEF, EIF3E, EP300, KLF6, SMC3, EDNRA, ADAMTS1, MEF2C, IFNG, RPA1, NKX3-1, TNF, YAP1, MYOC, RAPSN, THBS1, IL22, GATA4, TCF7L2, TEAD4, TFRC, MKX, CREM, GLI1, FOXO1, S1PR4, CR1L, YY1, LMO2, HOXD3, HTT, ARID4A, PLA2G5, LGALS3, IKBKB, FABP1, ZBTB17, CREB1, HEMK2, STAT6, FGF12, NOTCH1, LIPE, EGR2, STEAP3, ZFP91, DCN, IL31, NFAT5, TP53, LDB1, PDGFB, HMGA1, FOXM1, ARHGAP5, IL17A, BRD4, TBX5, CDC23, RHO, DMD, DLK1, SLC16A2, HRAS, NPM1, MYOCD, TNFRSF11B, HNF1A, MRTFA, NEUROG2, ZNF217, IL6, TAL1, IRS1, FGFR2, ITGAV, ERBB3, PCLAF, PDGFRB, NSUN6, OTX2, BMP7, HIF1A, EPRS1, PDCD10, HEY1, LEF1, KDM3A, AP1M1, LPXN, NEUROG3

Column: mmc1.docx-1-8_month-old_HFD_vs_8_month-old_Chow
Genes (185): PTPRM, LDLR, IRF8, DRD2, IL10RA, CSF1, JUND, GRN, IRF1, GSDMB, PCGF6, CEBPB, DNASE2, PPARA, ARR3, PRDM1, IFIH1, MAPT, CEBPE, IFNA2, HRG, TSKU, RNASEL, MVP, TLR7, JAK2, FGF10, TNFSF11, IL21, MSC, PNPT1, IL6, RARB, EEF1A2, UCP1, NCOR1, IRF7, C1QA, GPR174, DIO3, TRIM24, CASP4, ABCC1, LY86, HIVEP1, RGS10, NRAS, SIRT1, CCL20, SPRY2, BHLHE40, UBD, PTPN6, IRF3, CYP19A1, CSF3, CX3CL1, NONO, GPLD1, ADAR, CNTF, FCGR1A, EHF, ZBTB10, B4GALNT1, ZNF433, APOE, TRIM14, C3, STAT1, CYP2E1, FZD9, USP22, CSF2, CSK, ETV5, OSMR, CGAS, SLC15A4, STAG2, IFNB1, HRAS, SNCA, TGM2, AIM2, SOCS1, EIF4E, PLCG2, TGFBR1, FOXO4, GIP, PSEN1, KIT, PSEN2, LDB1, IRAK3, OLR1, PRL, TBK1, IL10, ELF1, RNASEH2A, TYROBP, BAX, TP73, NKX2-1, ST8SIA1, STAT6, TNK1, PSMB11, CSF3R, TP53, ITPR2, NR1H3, IFNAR1, STING1, KLF6, MIF, HOXA3, RARA, PTGER4, PRDM16, DUSP1, FCGR2A, FBXO46, ADIPOQ, RELA, TGFB1, CCR2, DYSF, BID, ETS1, TNF, ANXA1, HNRNPU, SENP3, STAT2, TLR9, MAFB, IFNL1, IL1B, INSIG1, ILF3, AGT, SPI1, CLEC11A, DUSP11, STAT3, ACKR2, SMARCA5, IFNG, IL4, KDM1A, TCL1A, FLT3, TREX1, USP8, NR5A2, RNASEH2B, RUNX1, PPARD, IL33, AIRE, CITED2, FLI1, MEF2A, JAK1, NCSTN, ELOVL3, LMO2, CLEC4A, SFTPD, CLEC12A, KLK1, PTPN11, IRF2, MYD88, APP, IFNAR2, SOD3, GSTO1, IRF9, IL13, TMEM120A, KRAS
